Paper: PMC7222479
Source: Rummagene, which extracts columns of genes from supplementary tables. Genes are given as human symbols even where the study used another organism, and not in the table's order.

Column: 13195_2020_Article_601.nxml--Gene
Caption: dual proteinopathy characterized by the accumulation of tau neurofibrillary tangles and extracellular Aβ plaques [**5**]  Genetic biomarkers for neurodegenerative diseasesAPPPSEN1PSEN2MAPTC9orf72GRNVCPTARDBPSOD1FUSHTTSNCAGBAPRNPApoE (ε4 allele)TREM2
Genes (15): APP C9orf72 FUS GBA1 GRN HTT MAPT PRNP PSEN1 PSEN2 SNCA SOD1 TARDBP TREM2 VCP
